Paper: PMC11280274
Source: Rummagene, which extracts columns of genes from supplementary tables. Genes are given as human symbols even where the study used another organism, and not in the table's order.

Column: pharmaceuticals-17-00914.nxml-Table_2-Target
Genes (10): ADRB2 IKBKB IL6 MAPK1 MAPK14 MAPK3 PTGS1 PTGS2 RELA TNF

Column: pharmaceuticals-17-00914.nxml-Table_2-Target_Alias
Genes (9): ADRB2 ARHGEF7 HGF IKBKB MAPK1 MAPK3 NFKBIA PTGS2 TNF
